Paper: PMC3513837
Source: Rummagene, which extracts columns of genes from supplementary tables. Genes are given as human symbols even where the study used another organism, and not in the table's order.

Column: rsob-2-120132.nxml--EB1_interactors
Caption: cortex [94,96,97]. The growing list of evolutionarily conserved EB1 interacting proteins with diverse roles (**table 2**)  EB1 interactors illustrating +TIP network interactions and function, prepared on the basis of +TIP interaction with at least one another hitch-hiker +TIP. Known EB1 interactors identified from asynchronous cell populations. KT, kinetochore; MT, microtubule; (C), C. elegans; (D), D. melanogaster; (S.c), S. cerevisiae; (S.p), S. pombe; (X), X. laevisAPCCLASPsCLIPsDDA3Diaphanous (Dia1)Dynactin (p150)KIF17KIF18BMCAKSLAINsTIP150
Genes (6): MTUS2 KIF17 APC KIF18B KIF2C PSRC1
